Paper: PMC10942243
Source: Rummagene, which extracts columns of genes from supplementary tables. Genes are given as human symbols even where the study used another organism, and not in the table's order.

Column: hhf-17-e010970-s001.pdf-0-Unnamed_0
Genes (51): TNNT2, DSC2, PRKAG2, MYBPC3, MYL2, MYL3, LAMP2, PLN, FHL1, SGCD, TPM1, HCN4, DOLK, FKTN, GAA, SLC22A5, PKP2, ACTN2, RBM20, RAF1, GLA, CAV3, EMD, LMNA, TNNI3, TTN, FLNC, DMD, DSG2, CSRP3, BAG3, DES, SCN5A, TMEM43, JUP, CRYAB, TCAP, ACTC1, RYR2, TTR, EYA4, TNNC1, ABCC9, CACNA1C, JPH2, DSP, AGL, FKRP, VCL, TAFAZZIN, MYH7

Column: hhf-17-e010970-s001.pdf-1-Gene
Genes (5): TNNI3, MYBPC3, TPM1, MYH7, TNNT2

Column: hhf-17-e010970-s001.pdf-5-MYH7
Genes (6): TNNT2, TPM1, MYH7, MYL2, PRKAG2, TNNI3

Column: hhf-17-e010970-s001.pdf-7-ACTN2
Genes (11): MYBPC3, MYL2, TNNT2, FLNC, PRKAG2, MYL3, TPM1, SLC22A5, TNNI3, LAMP2, MYH7
